Paper: PMC10984850 (part 1 of 2)
Gene lists read by software from the paper's tables and supplementary files (Rummagene). Names were converted to human gene symbols, whatever the organism studied; row order is not kept.

Column: 23354Table_S3.xlsx-GO_0001837-GO_0001837; 23354Table_S3.xlsx-GO_0001837-Unnamed_1
Genes (29): ADAM15 AKNA DDX5 EFNA1 EOMES EPB41L5 FOXF2 HAS2 HEY1 HEYL KBTBD8 LOXL2 LOXL3 MSX1 MSX2 NOG NOLC1 PDCD4 RFLNB RTN4 SACK1D SNAI1 SNAI2 SPRY1 TCOF1 TGFB1 TGFBR3 TMEM100 WNT16

Column: 23354Table_S3.xlsx-GO_0032330-GO_0032330
Genes (29): ADAMTS12 ADAMTS7 AXIN2 BMP6 BMPR1B CCN2 CCN4 CHADL EFEMP1 GDF5 GDF6 GLG1 GREM1 HOXA11 LNPK LOXL2 MAF NKX3-2 PKDCC PTHLH RARB RFLNB RUNX2 SCIN SNAI2 SOX6 TRPS1 WNT9A ZNF219

Column: 23354Table_S3.xlsx-GO_0032330-Unnamed_1
Genes (30): ADAMTS12 ADAMTS7 AXIN2 BMP6 BMPR1B CCN2 CCN4 CHADL EFEMP1 GDF5 GDF6 GLG1 GREM1 HOXA11 LNPK LOXL2 MAF NKX3-2 PKDCC PTHLH RARB RFLNA RFLNB RUNX2 SCIN SNAI2 SOX6 TRPS1 WNT9A ZNF219

Column: 23354Table_S3.xlsx-GO_0048762-GO_0048762; 23354Table_S3.xlsx-GO_0048762-BP
Genes (36): ADAM15 AKNA AMER1 DDX5 EFNA1 EOMES EPB41L5 FOXF2 FRZB HAS2 HEY1 HEYL HTR2B KBTBD8 LOXL2 LOXL3 MSX1 MSX2 NOG NOLC1 OSR1 PDCD4 RANBP3L RFLNB RTN4 SACK1D SNAI1 SNAI2 SPRY1 TCF21 TCOF1 TGFB1 TGFBR3 TMEM100 WNT16 WWTR1

Column: 23354Table_S3.xlsx-GO_0048863-GO_0048863; 23354Table_S3.xlsx-GO_0048863-BP
Genes (25): A2M ACE CDK6 ELL3 EOMES EPCAM EPOP ERCC2 FOXA1 FRZB GPM6A HOXA7 HOXB4 HTR2B MEOX1 MSX1 MSX2 MTF2 OSR1 PDX1 PSMD11 RUNX2 SIX3 SP7 ZNF281

Column: 23354Table_S3.xlsx-GO_0042060-GO_0042060; 23354Table_S3.xlsx-GO_0042060-BP
Genes (32): ARHGEF19 C6orf89 CDH3 CELSR1 COL3A1 DCBLD2 DCN DSP ELK3 EPPK1 ERBB3 FN1 ITGA9 LOX MACF1 NLRP6 NOG NOTCH4 PDGFA PECAM1 PLEC POFUT3 PTK7 SCARB1 SDC4 SERPINB2 SPARC TGFB1 TGFB3 TNC TPM1 WNT5B

Column: 23354Table_S3.xlsx-GO_0072089-GO_0072089; 23354Table_S3.xlsx-GO_0072089-BP
Genes (18): ABCB1 ARTN CTC1 ETV6 FRS2 FZD9 HHIP MECOM NES PLXNB2 RACGAP1 RNF43 RUNX1 WNT10B WNT2B WNT3 WNT7B ZNRF3

Column: 23354Table_S7.xlsx-hsa04550-hsa04550_Signaling_pathways_regulating_pluripotency_of_stem_cells; 23354Table_S7.xlsx-hsa04550-Unnamed_1
Genes (78): ACVR1B ACVR1C ACVR2B AKT1 APC2 AXIN2 BMI1 BMP4 BMPR1B BMPR2 COMMD3-BMI1 DUSP9 ESRRB FGF2 FGFR2 FGFR3 FGFR4 FZD1 FZD10 FZD4 FZD5 FZD6 FZD7 FZD8 HESX1 HOXA1 HOXD1 HRAS ID2 ID3 ID4 IGF1R IL6ST INHBA INHBC INHBE ISL1 JAK1 JAK2 JARID2 KLF4 LEFTY1 LEFTY2 LHX5 LIF LIFR MAPK11 MAPK12 MAPK13 MEIS1 NANOG NODAL ONECUT1 OTX1 PAX6 PCGF1 PCGF5 PIK3CA PIK3CD PIK3R2 PIK3R3 POU5F1 POU5F1B SMAD4 SMAD9 SOX2 TBX3 TCF7 WNT10B WNT3 WNT4 WNT5A WNT5B WNT7B WNT8B WNT9B ZFHX3 ZIC3

Column: 23354Table_S11.xlsx-profile_0-Unnamed_1
Genes (2122): A1BG AARS1 AARSD1 ABCA13 ABCA3 ABCB6 ABCB8 ABCC1 ABCC10 ABCC11 ABCC2 ABCC8 ABCD1 ABHD11 ABHD12 ABHD14A ABHD6 ABTB1 ACACA ACACB ACAD10 ACAD9 ACADS ACAP1 ACBD4 ACO2 ACOT7 ACOX1 ACSF3 ACSL6 ACSS2 ACTG1 ACTN3 ACTR1A ADAM15 ADAMTS10 ADAMTS13 ADAMTSL5 ADARB1 ADCK1 ADCK2 ADCY1 ADCY7 ADGRB3 ADIPOR2 ADM ADORA1 AGAP3 AGBL3 AGBL5 AGO1 AHCY AHDC1 AIG1 AK2 AKNA AKR1A1 AKR7A2 AKT1S1 ALAD ALDH4A1 ALDH8A1 ALDOA ALG1 ALKBH7 ALPK1 AMDHD2 AMIGO2 AMMECR1 AMOTL2 AMT ANAPC2 ANGPTL2 ANKFY1 ANKHD1 ANKLE2 ANKMY1 ANKRD16 ANKRD23 ANKRD33B ANKRD39 ANKRD45 ANKS3 ANKS6 ANTKMT ANXA11 ANXA5 AOPEP AP2B1 AP2S1 AP3S2 AP4M1 AP5Z1 APBA3 APEH APMAP APRT AQP11 ARAF ARAP1 ARF3 ARFGAP1 ARFIP2 ARFRP1 ARHGAP23 ARHGAP31 ARHGDIA ARHGDIG ARHGEF1 ARHGEF10L ARHGEF2 ARL2 ARL4A ARL6IP4 ARMC5 ARNT ARPC1A ARPC1B ARPC3 ARPC4 ARPC5 ARPIN-AP3S2 ARRDC1 ARRDC2 ARVCF ASIC1 ASL ASPNAT ATAD3A ATF4 ATF5 ATG16L2 ATG2A ATG3 ATG4D ATG9A ATG9B ATIC ATOSB ATP13A1 ATP1B3 ATP2C1 ATP5F1B ATP5F1E ATP5MC1 ATP5PB ATP5PD ATP5PO ATP6V0A2 ATP6V0C ATP6V0E2 ATP8B3 ATP9A ATP9B ATPAF1 ATPSCKMT ATRN ATXN10 ATXN7L3 AURKAIP1 B2M B3GALT4 B3GALT6 B3GNT9 B4GALNT3 B4GALT2 B4GALT7 BABAM1 BABAM2 BAD BAG1 BAG6 BAHCC1 BAK1 BANF1 BAP1 BAX BBLN BBS1 BCAT1 BCKDHA BCL2L1 BCL7B BCORL1 BEND3 BEST1 BICRAL BKGD BLOC1S1 BLOC1S4 BMERB1 BMF BMS1 BOC BOLA2 BOLA2B BOLA3 BOP1 BORCS6 BORCS8 BRD9 BRMS1L BRPF3 BST1 BTNL9 C11orf68 C12orf57 C12orf76 C14orf93 C19orf44 C19orf53 C19orf81 C1QBP C1QTNF12 C1QTNF2 C1RL C1orf216 C2CD2L C2orf68 C2orf81 C3orf62 C4A C4BPB C6orf120 C8orf58 C8orf82 C9orf85 CA11 CABLES2 CACHD1 CACNB1 CACNB3 CACNG4 CAD CALCRL CALD1 CAMK2N2 CAND1 CANT1 CAPN5 CAPZA2 CAPZB CARD14 CARD8 CASK CASKIN2 CASP4 CASP7 CASTOR2 CAT CATIP CBFA2T2 CC2D1A CC2D1B CCAR2 CCDC106 CCDC107 CCDC116 CCDC124 CCDC134 CCDC136 CCDC159 CCDC32 CCDC57 CCDC8 CCDC85C CCDC9 CCDC92 CCDC92B CCHCR1 CCM2 CCNF CCNL2 CCNQ CCS CCT5 CCT6A CCT7 CD24 CD2BP2 CD320 CD58 CDC16 CDC34 CDC42EP2 CDC42EP4 CDC42EP5 CDCA5 CDHR2 CDIPT CDK10 CDK13 CDK2 CDK3 CDK4 CDKL1 CDKN2B CDKN3 CDT1 CEBPB CENPN CENPX CEP131 CEP72 CERCAM CERS1 CFAP119 CFAP157 CFAP44 CFAP70 CFD CFL1 CFLAR CHCHD3 CHCHD4 CHCHD5 CHD1L CHD3 CHD9NB CHKB CHLSN CHMP1A CHMP6 CHN1 CHRNB1 CHST7 CHTF18 CIAO1 CIAO3 CIC CIITA CINP CITED4 CLBA1 CLDN15 CLDND2 CLIP2 CLK4 CLN3 CLN6 CLNS1A CLPTM1 CLSTN3 CLTA CLTB CLTC CMBL CMC1 CMSS1 CMTM7 CNIH1 CNKSR3 CNN2 CNNM1 CNNM3 CNPY3 COA3 COA4 COBL COG1 COG7 COL18A1 COLGALT1 COMMD3-BMI1 COMMD4 COMT COPS5 COPS7A COPZ1 CORO1A CORO1C CORO7 COTL1 COX14 COX15 COX20 COX5A CPAMD8 CPLANE2 CPNE8 CPSF6 CPT1B CPT1C CPTP CPZ CRACR2B CRAMP1 CRAT CREB3 CRELD1 CRLF1 CRY2 CRYGS CSE1L CSK CSNK1D CSRNP1 CSTF2T CSTF3 CSTPP1 CTCF CTDNEP1 CTDSP2 CTPS1 CTSF CTSH CTSK CUBN CUEDC1 CUEDC2 CUL2 CUL3 CUL4A CYB561D1 CYB5R1 CYCS CYFIP1 CYP8B1 DACT3 DALRD3 DAP3 DAPK3 DAZAP1 DBNL DBP DCAF11 DCHS1 DCTN2 DDA1 DDIT3 DDRGK1 DDX23 DDX39A DDX39B DDX41 DDX49 DDX51 DEDD2 DEF8 DELE1 DENND2D DENND3 DENND4B DENND6B DERPC DESI1 DEXI DFFA DGAT1 DGKD DGKQ DGKZ DHDDS DHPS DHRS11 DHRS3 DHRS4L2 DHX30 DHX34 DHX38 DHX57 DIAPH1 DIPK1A DIPK1B DIRAS1 DLAT DLX3 DLX5 DMAC2 DMC1 DMXL2 DNAAF19 DNAH1 DNAH14 DNAJB12 DNAJB2 DNAJC1 DNAJC25 DNAJC5 DNALI1 DNASE1 DNASE2 DNHD1 DNLZ DNPEP DOC2A DOCK3 DOCK6 DOK3 DOK7 DOLPP1 DPAGT1 DPH1 DPYS DPYSL2 DPYSL4 DQX1 DR1 DRG2 DSP DTYMK DUS1L DUS3L DVL1 DYNLL2 DYNLRB1 DYNLT2 DYRK2 E2F1 E4F1 EARS2 EBLN2 EBNA1BP2 ECHDC1 ECI1 ECPAS EED EEF1AKMT3 EEF1AKMT4 EFHC1 EFNA4 EFNB1 EFNB3 EGLN2 EGR3 EHBP1L1 EHD3 EHD4 EID2 EIF1AD EIF2B2 EIF2B4 EIF2B5 EIF2D EIF3B EIF3D EIF3G EIF3I EIF3L EIF4A3 EIF4EBP1 EIF5AL1 EIF6 ELAC2 ELMOD3 ELOVL1 ELP5 ELP6 EMC6 EMC9 EMILIN1 ENDOG ENGASE ENKD1 ENO1 ENSA ENTPD6 EPHA7 EPHX4 EPM2A EPOP EPOR EPPK1 EPS8L1 ERBB3 ERCC1 ERCC2 ERGIC1 ERH ERI3 ERV3-1 ESYT1 ETF1 ETNK2 EVI5L EVL EXOC3L1 EXOC7 EXOC8 EXOSC2 EXOSC4 EXOSC5 EXPH5 EXT2 EYA3 F10 F2R F2RL2 F3 F8A1 FAAP100 FAAP20 FADD FAF1 FAM120AOS FAM131A FAM156B FAM162A FAM171A1 FAM185A FAM193B FAM217B FAM219A FAM234A FAM234B FAM3A FAM50A FAM89A FAM89B FANCG FARSA FASTKD4 FASTKD5 FAXDC2 FBL FBLIM1 FBRS FBRSL1 FBXL17 FBXO31 FBXO7 FCGRT FCHSD1 FCSK FDPS FDX2 FDXR FECH FEM1A FERMT3 FGF11 FHIP2B FHOD1 FIBP FIS1 FITM2 FJX1 FKBP2 FKBP3 FKBP4 FKBP5 FLOT2 FLRT2 FLT3LG FLYWCH1 FMC1 FMNL3 FN3K FNDC10 FOCAD FOLR1 FOXD4L1 FOXK2 FOXM1 FOXP2 FOXP4 FOXRED1 FPGS FRMPD3 FSD2 FSTL3 FTH1 FTSJ3 FUS FUT1 FXR2 FZR1 GAA GALE GALK1 GALM GALNT12 GALT GART GATD1 GATD3 GBA1 GBA2 GBP2 GBX2 GCDH GCN1 GCSH GDI1 GEMIN4 GET4 GFER GFI1 GGA1 GGA2 GGT1 GGT7 GIPC1 GK5 GLI1 GLI4 GLIPR2 GLRX3 GLRX5 GLUD1 GLYCTK GMEB2 GMPPB GMPR2 GMPS GNB1L GNL1 GOLGA6L10 GORASP1 GPHRA GPI GPR107 GPR153 GPR180 GPR75 GPRC5C GPS1 GPX4 GPX8 GRAMD1A GRAMD1B GRAMD4 GRB14 GRB2 GRK2 GRK4 GSK3B GSN GSPT1 GSS GSTK1 GSTM4 GTF2E2 GTF2IRD1 GTF2IRD2 GTF3A GTPBP1 GTPBP2 GTPBP3 GTPBP6 GUK1 GXYLT2 GYS1 H2AC6 H2AZ2 H2BC11 H2BC15 H3C2 HACL2 HADHA HAPLN4 HARS2 HAX1 HBQ1 HDAC10 HDAC2 HDAC5 HDAC6 HDDC3 HDGFL2 HDLBP HECA HECTD4 HEG1 HEMK1 HEMK2 HGH1 HINT2 HK1 HM13 HMBS HOMER3 HOXA10 HOXB13 HP HPGD HRAS HRH1 HRNR HS1BP3 HS6ST1 HSF1 HSF4 HSPA9 HSPBP1 HTN1 HTR2B HTRA2 HUS1 HUWE1 HYAL2 HYI IBA57 ID1 IDH3B IDNK IER5 IFIT1 IFITM2 IFT140 IFT80 IGFLR1 IKBKE IKBKG IL11 IL11RA IL17RA IL18BP IL21R IL6R IL6ST IMP4 IMPDH1 INAFM1 INF2 ING4 INO80 INO80E INPP5A INPP5J INSR INTS1 INTS11 INTS4 INTS5 INTU INVS IPO4 IQCE IRF2BP1 IRF2BPL IRGQ IRX4 ISG15 ISG20L2 ISOC2 IST1 ISY1-RAB43 ITGA3 ITGA7 ITGB8 ITPRIP JAG2 JAK1 JCAD JKAMP JMJD4 JMJD8 JPT2 JSRP1 KANK3 KANSL3 KAT5 KAT8 KATNAL2 KAZALD1 KCNAB2 KCND1 KCNH2 KCNJ11 KCNJ14 KCNMB3 KCNMB4 KCNQ2 KCTD11 KCTD17 KCTD6 KDM2B KDM4B KDM4C KDM8 KEAP1 KGD4 KIAA0930 KIAA1614 KIF17 KITLG KLC1 KLC2 KLF3 KLHL17 KLHL21 KLHL33 KLHL36 KLHL4 KLHL5 KNDC1 KPNA1 KPNA5 KPTN KRABD4 KRAS KRT18 KTI12 KXD1 KYAT1 LAMA1 LAMTOR1 LAP3 LAS1L LASP1NB LAT2 LDAF1 LDHA LEMD2 LETM1 LETMD1 LGALS3 LHX6 LIMK1 LIMS2 LIMS4 LIN7B LITAF LMAN2L LMCD1 LMF1 LMNTD2 LMTK1 LMX1B LNX2 LOC102723553 LOC112694756 LOC114841035 LOC122513141 LOC124902694 LOC124904411 LOC128706665 LOC730098 LOXL2 LPAR1 LPCAT3 LPIN3 LRP12 LRRC23 LRRC3 LRRC34 LRRC37A LRRC45 LRRC47 LRRC4B LRRC75A LRTOMT LSM2 LUC7L LURAP1L LY6G5B LYG1 LYN LYPLA2 LYSMD1 LZTR1 MAB21L2 MACF1 MACROD1 MAD2L2 MAF1 MAFA MAFF MAFK MAGED1 MAGED2 MAGEF1 MAGIX MAMDC4 MAML3 MAMLD1 MAN1B1 MANBAL MANF MAP2K5 MAP3K11 MAP3K12 MAP3K14 MAP4K2 MAP6D1 MAP7D1 MAPK12 MAPK14 MAPK8IP1 MAPK8IP3 MAPKAPK2 MAPT MARCHF2 MARCHF9 MARS1 MAST2 MAST3 MATCAP1 MBOAT4 MBTPS1 MCAT MCEE MCF2L MCFD2 MCL1 MCRIP2 MDC1 MDP1 ME2 MEA1 MED22 MED24 MED26 MED31 MEFV MEGF9 MELTF METAP1D METRNL METTL24 METTL26 METTL27 METTL2A METTL5 MFAP5 MFN2 MFSD6 MICAL1 MICALL1 MICOS13 MIGA2 MINDY1 MISFA MISP3 MIX23 MKRN1 MKRN3 MLIP MMAB MMACHC MMADHC MMP15 MNX1 MOB3A MOCS3 MOGS MON1A MORN1 MORN3 MOV10 MOXD1 MPDU1 MPI MPP3 MPV17L2 MREG MRFAP1 MRFAP1L2 MRM1 MRPL1 MRPL12 MRPL16 MRPL17 MRPL28 MRPL33 MRPL38 MRPL40 MRPL42 MRPL43 MRPL48 MRPL51 MRPL52 MRPL57 MRPL9 MRPS12 MRPS15 MRPS18C MRPS2 MRPS23 MRPS24 MRPS26 MRPS30 MRPS34 MRPS5 MSANTD3 MSRB1 MSTO1 MTCH2 MTCL1 MTFMT MTFP1 MTG1 MTHFD1 MTHFS MTHFSD MTREX MTSS2 MTX1 MUC4 MUTYH MVD MXD4 MXRA7 MXRA8 MYBBP1A MYBL2 MYD88 MYG1 MYL12A MYL6B MYO1F MYPN NAA10 NAA60 NACA NACC1 NACC2 NAGLU NANS NAT9 NBAS NBDY NBEAL2 NCBP2AS2 NCKIPSD NCLN NCS1 NDOR1 NDST1 NDST2 NDUFA1 NDUFA10 NDUFA11 NDUFA2 NDUFA3 NDUFA7 NDUFAF8 NDUFB7 NDUFS2 NDUFS6 NDUFS7 NDUFS8 NDUFV1 NDUFV2 NECAB3 NECTIN2 NELFCD NEU1 NEU3 NEURL4 NF2 NFIL3 NFKB2 NFKBIL1 NFS1 NHERF1 NIBAN2 NIBAN3 NICOL1 NIPSNAP1 NIT1 NLGN3 NMRAL1 NMT1 NMT2 NMU NOC2L NOC4L NOL3 NOL6 NOM1 NONO NOP16 NOP9 NOVA2 NOXA1 NPIPA1 NPIPA2 NPIPA6 NPIPA9 NPIPB12 NPIPB2 NPLOC4 NPPC NPTXR NQO2 NR2C2 NRARP NRSN2 NSMCE1 NSMF NT5C NT5C3B NT5DC1 NUBP1 NUDC NUDT1 NUDT16L1 NUDT2 NUDT22 NUDT5 NUDT9 NUP155 NUP188 NUP205 NUPR1 NUTF2 NUTM2D NUTM2G NXN NXPE3 OAZ3 OBSCN OBSL1 OCEL1 OGA OGDH OGDHL OGFOD2 OGFR OLFM2 OPA3 OPN3 OPRL1 OR10A2 OR10K1 OR2T33 ORAI1 ORMDL2 OS9 OSGEP OSGIN1 OSGIN2 OST4 OTUD5 OXLD1 OXTR P3H1 P4HA1 PACS2 PACSIN3 PALD1 PANK2 PAQR4 PAQR8 PARD6A PARP4 PATZ1 PAXBP1 PAXX PBDC1 PBX4 PCBD2 PCDHB2 PCED1A PCNX3 PCSK6 PCYT1A PCYT2 PDE4C PDE6D PDLIM5 PDXK PDZD11 PDZK1 PEMT PEPD PER1 PES1 PEX11G PEX19 PEX26 PEX39 PEX6 PFAS PFKL PFKM PGAP6 PGBD1 PGD PGM1 PGP PGPEP1L PHB1 PHB2 PHC1 PHETA1 PHF23 PHKA2 PHKG2 PHLDB1 PHPT1 PHYH PHYHD1 PI4K2A PICK1 PIEZO1 PIGB PIGO PIGQ PIGS PIGZ PIH1D1 PIK3CB PIN4 PIP4K2B PIP4P1 PIR PITPNA PITPNM1 PITX3 PKD1 PKD1L2 PKN3 PKP1 PLA2G12A PLA2G15 PLA2G4B PLA2G6 PLAAT4 PLAUR PLCB2 PLCD3 PLCG1 PLCXD1 PLEKHH1 PLEKHH2 PLEKHH3 PLEKHO1 PLIN1 PLIN4 PLXNB1 PLXNB2 PMF1 PMF1-BGLAP PML PMPCA PMPCB PNKD PNKP PNMA1 PNMA2 PNO1 PNPLA2 PNRC1 POC1A POFUT1 POLD1 POLD2 POLDIP2 POLE POLE2 POLG POLM POLR2E POLR2G POLR2I POLR3E POLRMT POMGNT2 POMT2 POP5 PPA1 PPAN PPAT PPFIA4 PPIB PPIC PPIF PPM1F PPM1G PPM1M PPME1 PPP1R12C PPP1R37 PPP1R3F PPP2R2D PPP2R3B PPP2R5D PPP4R1 PRAME PRDM11 PRDM8 PRDX1 PRKAA1 PRKAG2 PRKCH PRKD3 PROCR PRODH PRPF39 PRPF40B PRPF8 PRPS1 PRR13 PRRC2A PRSS16 PRTN3 PRX PRXL2B PRXL2C PSD4 PSG7 PSKH1 PSMB10 PSMB5 PSMC1 PSMC3 PSMD13 PSMD4 PSMD8 PTAFR PTBP1 PTCH1 PTCH2 PTDSS2 PTGES3L-AARSD1 PTGR1 PTGR3 PTK2 PTOV1 PTPMT1 PTPN12 PTPN23 PTPN9 PTPRA PTPRJ PTPRS PUS3 PVR PWP2 PWWP3A PXMP2 PYGB QRICH2 QSER1 QTRT1 R3HDM2 RAB24 RAB31 RAB39A RAB39B RAB3D RAB40B RAB5C RABEP2 RABEPK RAD23B RAD51D RAD52 RAI1 RANBP10 RANBP6 RANGRF RAPGEFL1 RARA RASD2 RASSF1 RASSF7 RASSF9 RAVER2 RBFA RBIS RBL1 RBM14 RBM14-RBM4 RBM15B RBM42 RBM5 RBM7 RBM8A RBMXL1 RCN3 RDH14 REC8 REEP2 REEP3 REEP4 REEP6 RELA RET RETREG2 REX1BD RFC2 RFC5 RFK RFX2 RFXAP RGS10 RGS4 RHBDD2 RHBDF1 RHOC RHOQ RHOT2 RHOU RIC8A RILP RING1 RINL RITA1 RNASEH2A RNASEH2B RND2 RNF123 RNF187 RNF220 RNF26 RNF39 RNF43 RNFT2 RNH1 ROGDI RPAP1 RPL34 RPL36AL RPN1 RPS19BP1 RPS26 RPS6KA1 RPS6KA3 RPS6KB2 RPTOR RPUSD1 RPUSD3 RRP1B RRP36 RSAD1 RSBN1 RSPH3 RTBDN RTEL1 RTN4RL2 RUBCN RUSC1 RUSC2 RUSF1 RUVBL2 RWDD2A RWDD2B RXRB S100A6 S1PR3 SAAL1 SAC3D1 SAMD14 SAMD5 SARAF SARNP SARS2 SBF1 SCAF4 SCARA3 SCARF1 SCD SCG5 SCLY SCO1 SCP2 SCRN2 SDC2 SDHAF1 SEC14L2 SEC16A SEC22B SECTM1 SELENOW SEM1 SEMA4F SENP3 SEPHS2 SEPTIN3 SEPTIN6 SEPTIN8 SERPINE1 SERTAD1 SETD9 SF1 SF3B3 SF3B5 SFTPB SFXN1 SFXN2 SGCB SGK2 SGSH SGSM2 SGSM3 SH3BGR SH3BP1 SH3BP2 SH3GL1 SH3GLB2 SH3PXD2A SH3PXD2B SHARPIN SHB SHC1 SHF SHISA9 SIDT2 SIGIRR SIK2 SIK3 SIPA1 SIRT2 SIRT6 SIX4 SKIC2 SLC11A1 SLC12A4 SLC12A7 SLC16A6 SLC17A7 SLC17A9 SLC20A2 SLC22A31 SLC22A5 SLC25A10 SLC25A11 SLC25A18 SLC25A28 SLC25A33 SLC25A39 SLC27A1 SLC27A4 SLC30A5 SLC33A2 SLC35E2B SLC35E4 SLC35F2 SLC35F6 SLC37A2 SLC37A4 SLC39A3 SLC39A7 SLC39A8 SLC39A9 SLC3A2 SLC45A1 SLC45A4 SLC47A2 SLC4A2 SLC4A3 SLC52A2 SLC66A2 SLC67A1 SLC7A1 SLC7A5 SLC7A6 SLC8B1 SLFN14 SLIRP SLX9 SMAD9 SMARCA4 SMARCD2 SMARCD3 SMG5 SMG9 SMIM1 SMIM12 SMIM20 SMIM22 SMIM7 SMPD1 SMPD2 SMPD4 SMTN SMU1 SMUG1 SNAI1 SNAPC2 SNAPC4 SND1 SNF8 SNORC SNRNP200 SNRNP25 SNRNP70 SNRPD3 SNRPN SNTA1 SNX17 SNX9 SOCS1 SOD1 SOWAHC SPAAR SPACA6 SPACDR SPAG1 SPAG5 SPATA20 SPATA24 SPATA31H1 SPCS3 SPDYE10 SPDYE17 SPDYE2B SPDYE6 SPEF1 SPHK2 SPIRE2 SPMIP1 SPMIP4 SPNS1 SPOPL SPOUT1 SPPL2B SPR SPRING1 SPRY4 SPRYD4 SPSB2 SPTAN1 SPTBN1 SPTBN4 SPTLC2 SQSTM1 SRC SREBF1 SRF SRRT SRSF1 SRSF9 SSBP4 SSU72 ST3GAL2 ST3GAL3 ST6GAL1 ST8SIA5 STAM STARD10 STAT1 STING1 STIP1 STK10 STK16 STK25 STK32C STMN1 STMP1 STOX2 STX4 STX5 STYXL1 SUPT4H1 SUPT5H SV2A SVIL SYMPK SYNGR1 SYNGR2 SYNPO SYT12 SZRD1 SZT2 TACO1 TAF11 TAF1C TAF6L TAFAZZIN TANGO2 TATDN2 TAX1BP3 TBC1D20 TBC1D28 TBC1D4 TBC1D8B TBC1D9B TBCD TBL2 TBL3 TCAP TCEAL3 TCF25 TCF3 TCIRG1 TEAD2 TEDC1 TEDC2 TEKTIP1 TELO2 TEN1 TENT5A TEPSIN TERF2IP TERT TESK1 TESPA1 TFCP2L1 TFEB TFEC TGFB3 THAP11 THAP3 THBS3 THEM6 THNSL2 THOC5 THOP1 THRA THY1 TIGD1 TIMELESS TIMM10 TIMM13 TIMM23B TIMM50 TIMM8B TIMP2 TIPE3 TK1 TK2 TLCD3A TLCD5 TLL2 TLN1 TM7SF2 TM7SF3 TMA7 TMC6 TMED10 TMED3 TMEM101 TMEM106C TMEM107 TMEM120A TMEM123 TMEM126B TMEM127 TMEM130 TMEM141 TMEM147 TMEM167B TMEM170B TMEM177 TMEM183A TMEM187 TMEM198 TMEM203 TMEM221 TMEM234 TMEM237 TMEM250 TMEM254 TMEM259 TMEM44 TMEM54 TMEM63A TMEM79 TMEM94 TMEM98 TMT1A TMTC4 TMUB2 TNFAIP3 TNFSF9 TNIP1 TNIP2 TNN TNNT1 TNS1 TOE1 TOM1 TOM1L2 TOMM22 TOMM40 TOMM40L TOMM5 TONSL TOP3A TPCN1 TPCN2 TPI1 TPM4 TPRG1L TPRN TPST2 TRABD2A TRAF3 TRANK1 TRAP1 TRAPPC14 TRAPPC4 TRAPPC9 TRERF1 TRIM16 TRIM2 TRIM23 TRIM27 TRIM34 TRIM41 TRIM66 TRIM69 TRIM72 TRIM73 TRIP10 TRMT1 TRMT2A TRMT61A TRMU TRPM4 TRPT1 TSEN34 TSLIG1 TSLIG3C TSNARE1 TSPAN10 TSPAN17 TSPAN31 TSPYL1 TSR1 TSR3 TSSK4 TSTD3P TTC23 TTC27 TTC38 TTC39B TTC9 TTLL12 TTLL3 TUBA1B TUBB TUBB2A TUBB2B TUBB4B TUBB6 TUBGCP2 TUBGCP6 TUFM TXN TXNDC12 TXNL4A TXNRD2 TYSND1 UBA2 UBALD1 UBALD2 UBAP2L UBE2D2 UBE2D4 UBE2O UBE2Q1 UBE4A UBL4A UBQLN4 UBR4 UBXN1 UBXN2B UBXN6 UCK1 UFC1 ULBP3 UNC13B UNC45A UQCC1 UQCC2 UQCC4 UQCC6 UQCRC1 URB2 URI1 UROS USF1 USP27X USP38 USP39 USP42 USP5 UTP25 UTS2R VAMP1 VARS1 VASN VASP VAT1 VAV2 VEGFB VKORC1 VPS18 VPS26B VPS37C VPS39 VPS51 VPS52 VPS54 VPS9D1 VSIG10L VSTM4 WBP1L WDFY3 WDR13 WDR17 WDR18 WDR27 WDR45 WDR54 WDR6 WDR73 WDR77 WDR82 WDR83 WDR86 WDR90 WEE1 WIPF3 WIPI1 WNK4 WSB2 WWP1 WWTR1 XAB2 XBP1 XPO1 XPO7 XRCC2 XRCC6 XYLT2 YARS1 YBEY YDJC YIPF4 YJEFN3 YKT6 YOD1 YRDC ZBED5 ZBED8 ZBTB4 ZC3H12C ZC3H12D ZC3H4 ZC3HAV1 ZDHHC23 ZEB2 ZER1 ZFHX2 ZFP36L2 ZFP41 ZFP64 ZFPM1 ZFTA ZFTRAF1 ZFYVE19 ZFYVE27 ZFYVE28 ZIC3 ZKSCAN3 ZMAT2 ZMIZ2 ZMYND15 ZNF205 ZNF213 ZNF219 ZNF221 ZNF230 ZNF233 ZNF234 ZNF248 ZNF263 ZNF276 ZNF282 ZNF286A ZNF296 ZNF316 ZNF317 ZNF32 ZNF331 ZNF333 ZNF33B ZNF341 ZNF354C ZNF362 ZNF384 ZNF398 ZNF41 ZNF417 ZNF428 ZNF441 ZNF442 ZNF467 ZNF471 ZNF480 ZNF496 ZNF500 ZNF511 ZNF514 ZNF516 ZNF517 ZNF524 ZNF575 ZNF592 ZNF619 ZNF628 ZNF629 ZNF639 ZNF646 ZNF653 ZNF681 ZNF687 ZNF692 ZNF696 ZNF697 ZNF699 ZNF70 ZNF707 ZNF708 ZNF711 ZNF746 ZNF764 ZNF775 ZNF776 ZNF784 ZNF786 ZNF790 ZNF792 ZNF808 ZNF888 ZNHIT1 ZNHIT2 ZNRF3 ZPR1 ZSCAN18 ZSWIM1 ZSWIM4 ZSWIM5 ZYX ZZEF1
